Paper: PMC3428324
Gene lists read by software from the paper's tables and supplementary files (Rummagene). Names were converted to human gene symbols, whatever the organism studied; row order is not kept.

Column: pone.0043997.s002.xlsx-Sheet1-Gene_Symbol; pone.0043997.s004.xlsx-Sheet1-Unnamed_1
Caption: were also detected in HUVEC cells by mass spectrometry (Fig. 1B, supplemental Table S1, **S2**)  List of proteins associated with GRK5 identified by mass spectrometry in HUVEC cells. The GRK5 immunocomplex isolated from HUVEC cells transiently transfected with GFP or GRK5-Flag were treated as above. The peptide counts of proteins obtained in GRK5 immunocomplex in HUVEC cells by mass spectrometry were recorded. Proteins detected in both the control lane and GRK5-immuocomplex lane were excluded from the table.(XLSX)  Click here for additional data file
Genes (107): ABI3BP, PPP2R2A, SRSF1, NOLC1, PIP4K2A, DAXX, KANK2, OLA1, MTREX, NUCLEOLIN, COPS4, CTDP1, YWHAG, NAT10, TIPE1, ARF4, RBMS1, SPATA31A7, GYS1, U2SURP, FRYL, COPS2, RUVBL1, MAT2A, EIF4A3, AP2A2, FMNL2, MYO9B, JUP, MAP4K4, YWHAZ, DCAF5, SMARCA1, NR2F1, TUFM, MAEA, PSMC6, USP47, CUL4B, LYAR, CFL1, WDR82, NCBP1, MYBBP1A, PRKDC, C1QBP, PSMC2, RPL4, SAP18, EFTUD2, PNPLA6, YWHAQ, RANBP9, LRPPRC, HADHB, NFIB, USP9X, RAB11FIP5, LARP1, ALYREF, AP3B1, TCOF1, MRPS27, TBL2, MMS19, DOCK4, PPFIBP1, FAM120A, AP3M1, GINS4, PNN, SKP1, DDB1, WDR12, PIP, HSP90AB1, SRRM1, AP3M2, YWHAB, COPS7A, SPTAN1, DDX21, NAF1, KCMF1, KANK1, SPIN3, BAZ1A, DHX15, AFF4, DHX9, KCTD5, MRTO4, PSMD11, HSP90AA1, ILF3, EEF1A1, RPL3, CDC37, GLG1, SRRM2, EIF2S3, TOR4A, HNRNPU, AP3D1, BCR, GRWD1, MAP4

Column: pone.0043997.s003.xlsx-Sheet1-Unnamed_1; pone.0043997.s001.xlsx-Sheet1-Gene_Symbol
Caption: cleaves NEDD8 from CUL4 and regulates the CUL4 ubiquitin ligase activity (Table S1 and **S3**)  List of protein peptides in GRK5 immunocomplex identified by mass spectrometry in MDA-MB-231 cells. The peptides of proteins obtained in GRK5 immunocomplex in MDA-MB-231 cells by mass spectrometry were recorded.(XLSX)  Click here for additional data file
Genes (70): YWHAG, PSMC1, ALYREF, HSP90AB1, AP2A1, MYCN, XRCC5, HDAC6, DHX30, GYS1, STK38, COPS7A, PSMD2, SAP18, EIF3A, OTUD4, AP3D1, GLG1, GRWD1, HSPA4, MADD, MYH10, HSP90AA1, DDB1, DLST, SRRM2, CKAP5, AFF4, SRPK1, FRYL, PPP6R3, CUL4B, NAT10, TAB1, CALR, GINS4, MMS19, BCLAF1, MYH9, EFTUD2, PPIG, USP15, TCOF1, FTSJ3, AKT2, KANK2, KPNB1, ABCF1, SPTBN1, MAP4, EEF2, NUCLEOLIN, DHX9, LYZ, GOT1L1, GEMIN4, MYO1C, SIN3A, PNN, ILF3, CAND2, DCAF5, HNRNPU, SPIN1, DHX15, KANK1, CLIC1, ANKFY1, SPTAN1, ARF1
